Paper: PMC7269822
Source: Rummagene, which extracts columns of genes from supplementary tables. Genes are given as human symbols even where the study used another organism, and not in the table's order.

Column: v1.xml-Table_1-STAT_family_member
Genes (7): STAT5A, STAT6, STAT2, STAT3, STAT4, STAT1, STAT5B
